Paper: PMC4042236 (part 3 of 3)
Gene lists read by software from the paper's tables and supplementary files (Rummagene). Names were converted to human gene symbols, whatever the organism studied; row order is not kept.

Column: 1471-2164-14-S8-S3-S2.xls-H3K27me3_wild_type_gene_desert-GeneSymbol
Caption: We have identified a total of 10,067 DHMSs for H3K**2**  Additional file 2  Click here for file
Genes (114): ACTRT1, AJAP1, AMOT, ANKRD7, ANXA1, APOB, ARID1B, BMP4, BUD13, CADM1, CDCA7, CDH5, CDH7, CNTN5, CSMD1, CSNK1G3, CT83, CWH43, CXCR4, DACH1, DIAPH3, DNAH5, EIPR1, EPHA7, FAM133A, FAM47B, FANCL, FBXL7, FLRT2, FRG1, FSTL5, FZD1, GALC, GFRA2, GLUD2, GPAM, GSDMC, HACE1, HS3ST5, ICE1, IER3IP1, IGFBP7, IGSF11, IPMK, IRS1, IRX1, KCNJ2, KCNU1, KCNV1, KIF20B, KIF4B, KIRREL3, KLHL1, KLHL13, KLHL4, LMCD1, LMO7, LRP12, LYPLAL1, MAN1A1, MANEA, MAT2B, MEF2C, MKI67, MN1, MTRR, MYT1L, NAP1L3, NFIA, NOX3, NPHP4, NXPH2, OSTF1, PARD3B, PCDH7, PFKP, PKDCC, POF1B, POM121L12, POT1, POU3F4, PPP2R3A, PRMT6, QKI, RARB, RASEF, RPA4, RPS24, RPS6KA3, SEL1L, SGCD, SH3GL2, SLC24A2, SLC30A5, SMARCA1, SORCS1, SS18, SUCLA2, TAC1, TAFA5, TEX29, TFAP2C, TOX3, TSHZ2, TTC32, VCX, VGLL3, VRK1, ZC3H12A, ZC3H12C, ZC3H15, ZCWPW2, ZIC3, ZSWIM2
